Paper: PMC10238106
Gene lists read by software from the paper's tables and supplementary files (Rummagene). Names were converted to human gene symbols, whatever the organism studied; row order is not kept.

Column: jclintranslres-2023-9-3-182.nxml--Gene_name
Caption: hazard ratio (HR) of core targets was obtained based on univariate Cox prognostic analysis (**Table 4**)  HR of the core targetsESR1CATPLGAREGFMMP9CCNA2CCNB1CDK1CHEK1E2F1
Genes (11): AR CAT CCNA2 CCNB1 CDK1 CHEK1 E2F1 EGF ESR1 MMP9 PLG
